Paper: PMC11052961
Source: Rummagene, which extracts columns of genes from supplementary tables. Genes are given as human symbols even where the study used another organism, and not in the table's order.

Column: 13555_2024_1140_MOESM3_ESM.xlsx-Supplementary_heatmap_reorder_o-id
Genes (117): AASS, ACOT1, ACOX2, ADIPOQ, ANGPTL5, APOC1, ATP12A, AUNIP, AWAT2, C12orf56, C14orf132, CADM3, CARHSP1, CDH3, CDHR1, CDSN, CHI3L2, CHRDL1, CIDEC, CKMT1B, CLMP, CNNM4, CRAT, DGAT2L6, DHRS9, DPT, DSC2, ECM2, ELOVL3, F10, F2R, F3, FABP7, FADS1, FAM180B, FAR2, FGFBP2, FIBIN, FMO2, FSIP2, G0S2, GAL, GATA3, GJB2, GJB6, GK, GLDC, GPD1, HBB, HSD11B1, HSD3B1, ID4, IL37, IL4R, KCNJ15, KPNA2, KRT16, KRT33B, KRT39, KRT6A, KRT77, KRTAP1-5, LCN2, LRG1, LYG2, MACROD2, MAMDC2, MAML2, MERTK, NDNF, NPY5R, NR3C2, OTOGL, PAMR1, PCP4L1, PGBD5, PHYHD1, PLEKHG7, PNP, PNPLA5, POSTN, PPARGC1A, PPIF, PRLR, PRR9, RAB31, RAI14, RBP4, ROS1, S100A2, S100A8, S100A9, SCD5, SCN2A, SCN7A, SEMA3D, SERPINA12, SERPINB3, SERPINB4, SERPINB9, SIPA1L2, SNCG, SNTB1, SOX5, SPRR1B, STEAP4, SYT17, TCHH, THRSP, TMEM47, TMPRSS11A, TRIM55, UBE2S, UPB1, VNN1, ZNF626, ZNF737
